Source: Rummagene, which extracts columns of genes from supplementary tables. Genes are given as human symbols even where the study used another organism, and not in the table's order.

Genes (28): ACTN2, ARID4B, B3GALNT2, CEP170, CHRM3, EDARADD, ERO1B, EXO1, FMN2, GGPS1, GNG4, GPR137B, GREM2, HEATR1, LGALS8, LYST, MAP1LC3C, MTR, NID1, OPN3, PIGM, PLD5, RBM34, RGS7, RYR2, TBCE, TOMM20, WDR64
Column: sciadv.adf8834_sm.pdf-1-Gene_name
Caption: Supplementary TextFigs. S1 to S17Tables S1 to S7Legend for movie S1  Click here for additional data file

Genes (16): COA6, DISC1, EGLN1, EXOC8, IRF2BP2, KCNK1, MAP10, MAP3K21, NTPCR, PCNX2, RHOU, SIPA1L2, SLC35F3, SPRTN, TARBP1, TSNAX
Column: sciadv.adf8834_sm.pdf-2-LOC100558060
Caption: Supplementary TextFigs. S1 to S17Tables S1 to S7Legend for movie S1  Click here for additional data file

Paper: PMC10266723
